Paper: PMC11564594 (part 1 of 3)
Gene lists read by software from the paper's tables and supplementary files (Rummagene). Names were converted to human gene symbols, whatever the organism studied; row order is not kept.

Column: 18_2024_5484_MOESM3_ESM.xlsx-TCGA-STAD-Unnamed_0
Genes (917): A4GALT, ABCA8, ABCC9, ABI3BP, ABLIM3, ACAN, ACKR1, ACKR3, ACTA2, ACTC1, ACTG2, ACVRL1, ADAM12, ADAM33, ADAMTS1, ADAMTS10, ADAMTS12, ADAMTS14, ADAMTS2, ADAMTS4, ADAMTS5, ADAMTS7, ADAMTS8, ADAMTS9, ADAMTSL2, ADAMTSL3, ADAMTSL4, ADCY5, ADGRA2, ADGRD1, ADGRF5, ADGRL2, ADGRL4, ADH1B, AEBP1, AFAP1L1, AGTR1, AHNAK2, AKAP12, AKT3, ALDH1A3, AMIGO2, AMOTL1, ANGPTL1, ANGPTL2, ANGPTL4, ANK2, ANKRD65, ANOS1, ANTXR1, ANXA6, AOC3, AOX1, APBB1, APCDD1, APCDD1L, APLNR, APOD, APOLD1, ARHGAP31, ARHGEF15, ARHGEF17, ARHGEF25, ARL4D, ARMCX1, ARMCX2, ARSI, ASB2, ASPN, ATP10A, ATP1A2, ATP1B2, ATP8B2, AVPR1A, AXL, BARX1, BCHE, BCL6B, BDKRB1, BGN, BHLHE22, BHMT2, BICC1, BMERB1, BMP6, BMP8A, BNC2, BOC, C11orf96, C14orf132, C1QTNF1, C1QTNF2, C1QTNF3, C1QTNF6, C1QTNF7, C1R, C1S, C3orf70, C3orf80, C4A, C4B, C5AR1, C7, C8orf88, CACNA1C, CACNA1H, CACNG4, CADM3, CALCRL, CALD1, CALHM2, CALHM5, CAND2, CAP2, CARTPT, CASQ2, CAV1, CAVIN1, CAVIN2, CBX6, CCDC8, CCDC80, CCL11, CCL19, CCL21, CCM2L, CCN1, CCN3, CCN4, CD109, CD163, CD200, CD248, CD34, CD36, CD93, CDC42EP3, CDH11, CDH13, CDH5, CDK14, CDO1, CEMIP, CERCAM, CES1, CFH, CGNL1, CH25H, CHN1, CHRD, CHRDL1, CHRDL2, CHRM2, CHRNA3, CHST1, CHST11, CHST15, CHST3, CHST7, CHSY3, CILP, CILP2, CLDN11, CLDN5, CLEC11A, CLEC14A, CLEC3B, CLIP3, CLMP, CMTM3, CNN1, CNRIP1, CNTN1, CNTN4, CNTNAP1, COL10A1, COL11A1, COL12A1, COL14A1, COL15A1, COL16A1, COL18A1, COL1A2, COL5A1, COL5A2, COL5A3, COL6A3, COL8A1, COL8A2, COLEC12, COMP, COPZ2, CORO2B, COX4I2, COX7A1, CPA3, CPE, CPED1, CPT1C, CPXM1, CPXM2, CPZ, CRISPLD1, CRISPLD2, CRLF1, CRMP1, CRTAC1, CRYAB, CSDC2, CSF2RB, CSPG4, CST2, CTF1, CTHRC1, CTSF, CTSG, CXCL12, CYBRD1, CYGB, CYP1B1, CYP7B1, CYRIA, CYS1, CYTL1, CYYR1, DAAM2, DACT1, DACT3, DCHS1, DCLK1, DCLK2, DCN, DDR2, DENND5A, DEPP1, DES, DIO2, DIPK2B, DIXDC1, DKK2, DKK3, DLC1, DLG4, DMD, DNAJB5, DOK5, DPEP1, DPT, DPYSL3, DSEL, DYSF, DZIP1, EBF1, EBF2, EBF3, ECM2, ECRG4, ECSCR, EDNRA, EFEMP1, EFEMP2, EFHD1, EFNB3, EFS, EGFLAM, EGR2, EGR3, ELFN1, ELN, EMCN, EMILIN1, EML1, ENOX1, ENPEP, EPB41L3, EPDR1, EPHA3, EPHA7, ERG, EVC, F13A1, F2RL3, FABP4, FAM107A, FAM110B, FAM110D, FAM124A, FAM124B, FAM13C, FAM180A, FAM20C, FAP, FAT4, FAXDC2, FBLN1, FBLN2, FBLN5, FBN1, FBXL22, FBXL7, FBXO32, FCER1A, FCN1, FERMT2, FEZ1, FGD1, FGD5, FGF10, FGF2, FGF7, FGFR1, FHL1, FHL5, FIBIN, FILIP1, FLI1, FLNC, FLRT2, FLT4, FMNL3, FMO1, FMO2, FN1, FNDC1, FNDC4, FOSB, FOXC2, FOXF1, FOXP2, FOXS1, FPR1, FRMD6, FRZB, FSTL1, FSTL3, FXYD6, FZD8, GABRD, GALNT15, GAS1, GAS7, GASK1A, GASK1B, GEM, GFPT2, GFRA1, GGT5, GHR, GIMAP8, GIPC3, GJA4, GJA5, GJC1, GLI1, GLI2, GLI3, GLIPR1, GLIS2, GLT8D2, GNAO1, GNB4, GNG11, GPBAR1, GPC3, GPC6, GPIHBP1, GPNMB, GPR161, GPR176, GPR4, GPR68, GPRASP1, GPSM1, GPX7, GPX8, GREM1, GREM2, GRIK5, GRP, GSTM5, GUCY1A1, GUCY1B1, GXYLT2, GYPC, HAND2, HAS1, HDGFL3, HECW2, HEG1, HEYL, HGF, HHIPL1, HIC1, HLX, HMCN1, HOMER3, HOPX, HOXA4, HS3ST3A1, HSD11B1, HSPA12B, HSPA2, HSPB6, HSPB7, HSPB8, HTR2A, HTRA3, ICAM2, ID4, IFFO1, IGF1, IGF2, IGFBP5, IGFBP6, IL1R1, IL33, IL34, IL6, INHBA, INHBB, INMT, INSYN1, IRAG1, ISLR, ISLR2, ISM1, ITGA1, ITGA11, ITGA5, ITGA7, ITGA8, ITGA9, ITGAM, ITGB3, ITGBL1, ITIH5, ITPRIP, JAM2, JAM3, JCAD, JPH2, KANK3, KCNA5, KCNE4, KCNH2, KCNJ8, KCNK3, KCNMA1, KCNMB1, KCNN3, KDR, KIAA1755, KIF26B, KIF3C, KIRREL1, KIT, L1CAM, LAMA2, LAMA4, LAMP5, LARP6, LAYN, LDB2, LDB3, LDOC1, LEF1, LGI2, LGI4, LHFPL6, LHX6, LIMS2, LMCD1, LMOD1, LOC110384692, LOX, LOXL1, LRCH2, LRRC15, LRRC17, LRRC32, LRRC4B, LRRN2, LRRN4CL, LSAMP, LTBP1, LTBP2, LYVE1, LZTS1, MAFB, MAGEH1, MAMDC2, MAMLD1, MAN1C1, MAP1A, MAP1B, MAP6, MAPK10, MATN3, MCAM, MCC, MDFIC, MEDAG, MEF2C, MEIS3, MEOX1, MEOX2, METTL24, MEX3B, MFAP2, MFAP4, MFAP5, MGP, MID2, MILR1, MKX, MMP11, MMP16, MMP19, MMP2, MMRN1, MMRN2, MN1, MOXD1, MPDZ, MRAS, MRC1, MRC2, MRGPRF, MSC, MSR1, MSRB3, MXRA5, MXRA7, MXRA8, MYCT1, MYH10, MYH11, MYL9, MYLK, MYOC, MYOCD, NACAD, NAP1L3, NCS1, NDN, NEGR1, NEURL1B, NEXN, NFASC, NFATC4, NGF, NGFR, NHSL2, NIBAN1, NID2, NKX3-2, NLGN2, NLGN4Y, NNMT, NOS3, NOTCH3, NOTCH4, NOVA2, NOX4, NPR1, NPR3, NPTX1, NPTX2, NPTXR, NR2F1, NR4A3, NREP, NRK, NRP1, NRP2, NRXN2, NRXN3, NTM, NTN1, NUAK1, NXN, NXPH3, OBSL1, OGN, OLFM2, OLFML1, OLFML2A, OLFML2B, OLFML3, OLR1, OMD, P2RY14, P3H2, P3H3, P4HA3, PALD1, PALM, PALMD, PAMR1, PAPLN, PAPPA, PCDH12, PCDH17, PCDH7, PCDHB5, PCDHGA12, PCDHGB7, PCDHGC3, PCOLCE, PCSK1N, PDE1A, PDE1B, PDE2A, PDE3A, PDE4B, PDE7B, PDGFB, PDGFRB, PDGFRL, PDK4, PDLIM3, PDLIM4, PDPN, PDZD4, PDZRN3, PDZRN4, PECAM1, PEG3, PGF, PGM5, PHLDA3, PHLDB1, PHLDB2, PI15, PI16, PLA2G4C, PLA2G5, PLAAT5, PLAC9, PLEKHO1, PLIN4, PLN, PLPP4, PLPP7, PLPPR4, PLSCR4, PLXDC1, PLXDC2, PLXNA4, PMP22, PNMA8A, PODN, PODNL1, POPDC1, POPDC2, POSTN, PPP1R12B, PPP1R14A, PPP1R3C, PRELP, PREX2, PRG4, PRICKLE1, PRICKLE2, PRIMA1, PRKAR2B, PRKD1, PRKG1, PRND, PRR16, PRRX1, PRSS23, PRUNE2, PSD, PTCH2, PTGDS, PTGER1, PTGER3, PTGFR, PTGIR, PTGIS, PTGS2, PTHLH, PTN, PTPRM, PTX3, PXDN, PYGM, QKI, RAB23, RAB31, RAB3IL1, RAI2, RASD1, RASD2, RASGRF2, RASIP1, RASL12, RASSF2, RASSF8, RBMS3, RBP7, RBPMS2, RCAN2, RCN3, RECK, REEP2, REM1, RERG, RFLNB, RFTN1, RGMA, RGS4, RHOJ, RNASE2, RNF144A, RNF150, RNF180, ROBO1, ROBO4, ROR2, RRAD, RSPO1, RSPO3, RTL5, RTL8B, RUNX1T1, S1PR1, S1PR3, SALL2, SAMD11, SAMD4A, SCARA3, SCARF2, SCG2, SCN1B, SCN4B, SCRG1, SCUBE2, SDC2, SDK1, SDS, SELE, SELP, SEMA3G, SEMA6B, SEPTIN4, SEPTIN5, SERPINE1, SERPINE2, SERPINF1, SETBP1, SFRP1, SFRP2, SFRP4, SGCA, SGCD, SGCE, SGIP1, SH2D3C, SH3BP5, SH3PXD2B, SH3RF3, SHANK3, SHE, SHISA3, SHISA4, SHISAL1, SHROOM4, SIX2, SLC16A2, SLC22A17, SLC24A3, SLC2A3, SLC2A4, SLC45A1, SLC7A2, SLIT2, SLIT3, SMAD9, SMIM10, SMIM3, SMO, SMOC2, SMYD1, SNAI1, SNAI2, SNCG, SNED1, SNRPN, SOBP, SOD3, SORBS1, SORCS2, SOX17, SOX7, SPARCL1, SPART, SPEG, SPOCK1, SPON1, SPON2, SRPX, SRPX2, SSC5D, SSPN, ST3GAL4, ST6GALNAC5, STAB1, STARD8, STC1, STEAP4, STMN3, STON1, STUM, SULF1, SULT1C4, SUSD2, SUSD5, SV2A, SVEP1, SYDE1, SYNC, SYNDIG1, SYNE1, SYNGR1, SYNM, SYNPO, SYNPO2, SYT11, TACR2, TAFA5, TAGLN, TAMALIN, TBX2, TBXA2R, TCEAL2, TCEAL7, TCF21, TCF4, TEK, TENM3, TENM4, TFPI2, TGFB1I1, TGFB2, TGFB3, TGFBI, THBS1, THBS2, THBS4, THSD7A, THY1, TIE1, TIMP3, TIPE3, TMEM100, TMEM119, TMEM121, TMEM130, TMEM200B, TMEM204, TMEM252, TMEM255B, TMEM35A, TMEM47, TMEM59L, TMOD1, TMTC1, TNC, TNFAIP6, TNN, TNS1, TNS2, TNXB, TRABD2B, TREM2, TRIL, TRPC1, TSHZ2, TSHZ3, TSPAN11, TSPAN18, TSPAN2, TTC28, TTYH2, TUBA1A, TUBB6, TUSC3, TWIST1, TWIST2, UCHL1, VASN, VCAM1, VCAN, VEGFC, VGLL3, VIP, VSIG4, VSTM4, VWF, WNT2, WNT9A, WSCD1, WWTR1, ZBTB16, ZCCHC24, ZEB1, ZEB2, ZFHX4, ZFPM2, ZNF423, ZNF469, ZNF521, ZNF853, ZNF880, ZSCAN18

Column: 18_2024_5484_MOESM3_ESM.xlsx-GSE15459-Unnamed_0; 18_2024_5484_MOESM3_ESM.xlsx-GSE15459-Gene
Genes (1866): A4GALT, ABCA6, ABCA8, ABCA9, ABCC9, ABHD8, ABL1, ABLIM3, ABTB1, ACAD11, ACOT1, ACOX2, ACSL4, ACTA2, ACTC1, ACTG2, ACTN1, ACTN2, ACVR1, ACVRL1, ADAM12, ADAM19, ADAM33, ADAMTS1, ADAMTS14, ADAMTS2, ADAMTS8, ADAMTSL2, ADAMTSL4, ADARB1, ADCY2, ADCY4, ADCY5, ADCY7, ADCY9, ADCYAP1, ADD1, ADH1B, ADHFE1, ADM, ADPRH, ADRB2, AEBP1, AFAP1, AFAP1L2, AFF1, AGPAT4, AGT, AGTR1, AHDC1, AHNAK, AKAP11, AKR1B1, AKT2, AKT3, AKTIP, ALDH1B1, ALOX5AP, ALPK2, AMDHD2, AMPH, ANGPT2, ANGPTL2, ANK2, ANKDD1A, ANKRD10, ANKRD29, ANKRD44, ANKRD50, ANKRD6, ANKS1A, ANTXR1, ANTXR2, ANXA1, ANXA5, ANXA6, AOC3, AP1M1, AP1S2, AP4S1, APBB1, APBB2, APCDD1, APCDD1L, APLP2, APOD, APOE, APOL4, AQP1, AR, ARHGAP1, ARHGAP10, ARHGAP30, ARHGAP6, ARHGEF15, ARHGEF17, ARHGEF2, ARHGEF6, ARID5A, ARID5B, ARIH1, ARK2C, ARL13B, ARL2, ARL4D, ARL6IP5, ARMC9, ARMCX2, ARMCX3, ARNT, ARRDC3, ARRDC4, ARSI, AS3MT, ASB2, ASB5, ASPA, ASPH, ASPN, ATP10D, ATP1A2, ATP1B2, ATP2B4, ATP8A2, ATP8B2, ATP8B4, AURKC, AUTS2, AXL, AZI2, BACE1, BACH2, BAG3, BASP1, BATF3, BAZ2B, BBS10, BBS5, BCAT1, BCL2, BCL6, BEX1, BEX4, BGN, BICC1, BICD2, BIN2, BLVRA, BMP2K, BMPR2, BNC2, BNIP2, BNIP3L, BOC, BOK, BST1, C12orf57, C16orf86, C1QA, C1QB, C1QC, C1QTNF1, C1QTNF5, C1QTNF6, C1QTNF7, C1R, C1RL, C1S, C1orf162, C1orf198, C1orf21, C1orf216, C1orf54, C2CD2, C3, C3AR1, C3orf18, C5AR1, C6orf89, C7, C8orf48, C8orf58, CAB39L, CACHD1, CACNA1C, CACNA1H, CACNA2D3, CACNB2, CALCOCO1, CALCRL, CALD1, CALU, CAMK1, CAMK1D, CAMK2G, CAMKK2, CAND1, CAND2, CAP2, CAPRIN2, CARTPT, CASC3, CASD1, CASQ2, CAV1, CAV2, CBR3, CBX1, CBX6, CBX7, CC2D2A, CCDC102A, CCDC102B, CCDC106, CCDC146, CCDC3, CCDC50, CCDC69, CCDC7, CCDC74A, CCDC8, CCDC80, CCDC92, CCL2, CCL21, CCL23, CCL26, CCL3, CCL8, CCND2, CCNI, CCNL2, CCR1, CCR2, CCR5, CD109, CD14, CD163, CD200, CD248, CD276, CD300A, CD302, CD33, CD34, CD36, CD4, CD44, CD53, CD81, CD86, CD93, CD99, CD99L2, CDC42EP3, CDH11, CDH13, CDH5, CDK8, CDKN1C, CDO1, CDYL, CEBPB, CEBPD, CEP170, CERCAM, CES1, CETP, CFD, CFH, CFI, CFL2, CFLAR, CFP, CH25H, CHD3, CHD6, CHD9, CHN1, CHRD, CHRDL1, CHRDL2, CHRM2, CHST1, CHST12, CHST14, CHST6, CHST7, CHSY1, CHSY3, CILP, CIRBP, CITED2, CLDN5, CLEC11A, CLEC12A, CLEC14A, CLEC2B, CLEC3B, CLEC4A, CLEC5A, CLEC7A, CLIC2, CLIC4, CLIP1, CLIP3, CLIP4, CLK1, CLSTN3, CMKLR1, CMYA5, CNN1, CNN2, CNN3, CNTN4, CNTNAP1, COL10A1, COL11A1, COL12A1, COL15A1, COL16A1, COL18A1, COL1A1, COL1A2, COL21A1, COL24A1, COL3A1, COL4A1, COL4A2, COL4A4, COL4A5, COL5A1, COL5A2, COL5A3, COL6A1, COL6A2, COL6A3, COL8A1, COLEC11, COLEC12, COLQ, COMP, COPS8, COPZ2, CORO1C, CORO2B, COX7A1, COXFA4L2, CPA3, CPE, CPEB1, CPM, CPNE8, CPT1C, CPVL, CPXM1, CPZ, CR1, CRABP2, CREB3L2, CREB5, CREBZF, CRELD1, CRIM1, CRIP2, CRTAP, CRY2, CRYAB, CSDC2, CSDE1, CSF1, CSF1R, CSF2RA, CSF2RB, CSGALNACT1, CSGALNACT2, CSMD2, CSNK2A2, CSPG4, CSRP1, CSRP2, CST2, CST7, CTDSP2, CTF1, CTHRC1, CTNNAL1, CTSB, CTSF, CTSG, CTSK, CTSO, CTTNBP2NL, CUEDC1, CUX1, CXCL12, CXCR4, CYB5R3, CYBRD1, CYGB, CYP1B1, CYP27C1, CYP39A1, CYS1, CYYR1, DAAM2, DACT1, DACT3, DAPK3, DBN1, DCBLD2, DCHS1, DCLK1, DCN, DCUN1D3, DCUN1D4, DDR2, DDX19B, DEGS1, DEPDC7, DES, DGKG, DICER1, DIO2, DIP2C, DKK3, DLC1, DLEC1, DLG2, DLG4, DLL1, DLL4, DLX5, DMD, DMPK, DNAJB5, DNAJC13, DNAJC18, DNM1, DOCK1, DOCK11, DOCK3, DOK2, DORIP1, DPEP2, DPT, DPY19L2, DPY19L3, DPYSL2, DPYSL3, DSEL, DST, DSTN, DTNA, DTX1, DTX3, DUSP1, DUSP10, DUSP3, DUSP5, DUSP6, DYNC1LI2, DYNC2H1, DYSF, DZIP1, EBF1, ECM1, ECM2, EDIL3, EDNRA, EDNRB, EFEMP1, EFEMP2, EFHD1, EFS, EGFL7, EGFLAM, EGR1, EHBP1, EHD2, EID1, EID3, EIF4A2, EIF4E3, ELF2, ELK3, ELMO1, ELN, ELOVL4, EMCN, EMILIN1, EML1, EML4, EMP1, EMP3, ENG, ENO2, ENPEP, ENTPD1, EPAS1, EPB41L2, EPB41L3, EPDR1, EPHA3, EPHA4, EPHA7, EPHX1, EPM2A, EPS15, ERC1, ERG, ERRFI1, ESAM, ESD, ETS1, EVC, EVI2A, EVL, EXOC5, EXTL2, EZH1, F10, F13A1, F8, FABP3, FABP4, FADS1, FADS2, FADS3, FAM107A, FAM110B, FAM114A1, FAM124B, FAM133A, FAM20A, FAM20C, FAM43A, FAM43B, FAM89A, FAM89B, FAP, FARP1, FAS, FAT4, FBLN1, FBLN2, FBLN5, FBLN7, FBN1, FBXL2, FBXL22, FBXO17, FBXO28, FBXO30, FBXO32, FCER1G, FCGR1A, FCGR2B, FCGR3A, FCN1, FEM1B, FER, FERMT2, FES, FEZ1, FEZ2, FGD1, FGD6, FGF1, FGF10, FGF2, FGL2, FGR, FHL1, FHL2, FHL3, FHL5, FHOD3, FIGN, FILIP1, FJX1, FKBP10, FKBP14, FKBP5, FKBP7, FKRP, FLI1, FLNA, FLNC, FLOT1, FLRT2, FLT3LG, FLT4, FMNL2, FMNL3, FMO1, FMO2, FMOD, FN1, FNBP1, FNDC1, FNDC4, FNDC5, FOLR2, FOXC2, FOXF1, FOXF2, FOXP2, FOXS1, FPR3, FREM1, FRMD6, FRZB, FSCN1, FST, FSTL1, FSTL3, FTO, FXYD1, FXYD6, FYN, FZD1, FZD2, FZD4, FZD7, FZD8, GAB2, GAB3, GABARAPL1, GABBR1, GABRE, GADD45B, GAL3ST4, GAP43, GAS1, GAS6, GAS7, GATAD1, GBE1, GBP1, GBP2, GDPD5, GEM, GFPT2, GFRA1, GFRA2, GGT5, GHR, GIMAP1, GIMAP4, GIMAP6, GIMAP7, GIMAP8, GJA1, GJA4, GJA5, GJC1, GLDN, GLI1, GLI2, GLIPR1, GLIS2, GLIS3, GLT8D2, GLUL, GM2A, GMFG, GNA12, GNA14, GNAI1, GNAI2, GNAL, GNAO1, GNB4, GNG11, GNG12, GNS, GOLGA2, GPBAR1, GPC1, GPC3, GPC6, GPM6B, GPNMB, GPR137B, GPR146, GPR155, GPR176, GPR20, GPR34, GPR4, GPR65, GPX1, GPX3, GPX7, GRAMD1A, GREB1, GREM1, GRP, GSPT2, GSTM5, GSTT2, GTF2H5, GTF2IRD2B, GUCY1A2, GULP1, GYG1, GYPC, GZMK, GZMM, HAND2, HAS1, HAS2, HAVCR2, HCFC1R1, HCK, HCLS1, HCST, HDAC5, HDC, HEBP1, HECA, HERC1, HES4, HEY1, HEY2, HGF, HIC1, HIPK3, HIVEP2, HLF, HLX, HMBOX1, HMOX1, HNRNPA0, HOMER3, HOOK3, HOXA2, HOXA4, HOXA5, HOXA7, HOXB2, HOXB4, HOXB5, HS3ST3A1, HSD11B1, HSD17B14, HSD17B6, HSPA12A, HSPA12B, HSPA1A, HSPA1L, HSPA2, HSPB1, HSPB2, HSPB3, HSPB6, HSPB7, HSPB8, HSPG2, HTR2A, HTR2B, HTRA1, ICAM2, ID3, ID4, IDS, IER5L, IFI16, IFIT1, IFIT2, IFITM2, IFITM3, IGF1, IGF1R, IGF2, IGFBP3, IGFBP4, IGFBP5, IGFBP6, IGFBP7, IGSF21, IL10, IL10RA, IL15, IL17B, IL17D, IL17RC, IL17RD, IL1R1, IL2RA, IL3RA, IL6, IL6ST, ILK, ING4, INHBA, INHBB, INMT, INPP4A, INPP5A, INPP5F, INTS10, INTU, IRS1, ISCU, ISLR, ISLR2, ISYNA1, ITGA1, ITGA11, ITGA5, ITGA7, ITGAV, ITGB1, ITGB1BP1, ITGB1BP2, ITGB2, ITGB5, ITGBL1, ITIH5, ITPR1, JAG2, JAK1, JAM2, JAM3, JAZF1, JMJD1C, JMY, JUNB, KALRN, KANK1, KANK2, KATNAL1, KCNA5, KCNB1, KCND1, KCNE4, KCNH2, KCNJ8, KCNK2, KCNK3, KCNMB1, KCNMB3, KCNN2, KCNN3, KCNS3, KCNT2, KCTD10, KCTD12, KCTD15, KCTD2, KCTD21, KCTD7, KDR, KHDRBS3, KIAA1755, KIDINS220, KIF7, KIT, KL, KLF10, KLF12, KLF7, KLF8, KLHDC8B, KLHL13, KLHL20, KLHL21, KLHL22, KLHL5, L1CAM, L3MBTL3, LAIR1, LAMA2, LAMA4, LAMA5, LAMB1, LAMB2, LAMC1, LAPTM5, LARP6, LATS2, LBH, LCA5, LCAT, LCP2, LDB2, LDB3, LDHB, LDLRAD3, LDOC1, LEF1, LEP, LGALS1, LGI2, LGI4, LHFPL2, LHX6, LILRA2, LILRA6, LILRB1, LILRB2, LILRB3, LILRB5, LIMD2, LIMS1, LIMS2, LIMS3, LIX1L, LMCD1, LMNA, LMO1, LMO3, LMOD1, LONRF2, LOX, LOXL1, LOXL2, LOXL3, LPAR1, LPAR4, LPL, LRCH2, LRIG1, LRP3, LRRC17, LRRC2, LRRC25, LRRC32, LRRC49, LRRK2, LRRN1, LRRN2, LSAMP, LST1, LTBP1, LTBP3, LTBP4, LTBR, LTC4S, LUC7L, LUM, LUZP1, LXN, LY96, LYL1, LYPD1, LZTFL1, LZTS2, MAB21L2, MAFB, MAGED2, MAGEE1, MAGI2, MAMDC2, MAML2, MAMLD1, MAN1A1, MAN1C1, MAP1A, MAP1B, MAP3K12, MAP3K3, MAP3K8, MAP4, MAP4K4, MAP4K5, MAP6, MAP9, MAPK10, MAPRE3, MARCKS, MARK1, MATN3, MATR3, MBNL1, MCAM, MCC, MDGA1, MDM4, MEF2A, MEF2C, MEGF8, MEIS2, MEOX1, MEOX2, MERTK, MEX3B, MFAP2, MFAP4, MFAP5, MFGE8, MFNG, MGAT1, MGP, MIB1, MICA, MID2, MKNK1, MLF1, MLLT11, MLXIP, MMD, MMP16, MMP23B, MMRN1, MMRN2, MN1, MNDA, MOXD1, MPDZ, MPP1, MPP2, MPV17, MRAS, MRC2, MRGPRF, MS4A14, MS4A2, MS4A4A, MS4A6A, MS4A7, MSC, MSN, MSR1, MSRB3, MTNAP1, MTR, MUSTN1, MXI1, MXRA5, MXRA7, MXRA8, MYADM, MYC, MYH10, MYH11, MYH9, MYL9, MYLIP, MYLK, MYO1B, MYO1C, MYO1G, MYO5A, MYOC, MYOCD, MYOM1, NAALADL1, NAGK, NAIP, NAP1L1, NAP1L5, NAT14, NAV1, NBEA, NBL1, NBPF1, NBPF10, NBPF20, NCF2, NCKAP1L, NCOR2, NDN, NDRG4, NDUFB6, NEDD4, NEFH, NEGR1, NEK7, NEK9, NES, NEXN, NFASC, NFATC4, NFIB, NFIC, NFIL3, NFIX, NFYB, NID2, NINJ1, NINJ2, NIPSNAP3B, NISCH, NKAPL, NKIRAS1, NLGN1, NLGN4X, NLRP3, NME4, NMUR1, NNAT, NOC2L, NOD1, NOL3, NOS3, NOTCH2, NOVA1, NOX4, NPC2, NPL, NPR2, NPTX1, NPTX2, NPTXR, NR1D2, NR1H2, NR2F1, NR2F2, NR3C1, NR4A3, NRIP2, NRIP3, NRK, NRP1, NRSN2, NRTN, NRXN2, NRXN3, NTAN1, NTN4, NTNG2, NUAK1, NUDT11, NUMB, NUPR1, NXN, OAF, OGN, OLFM1, OLFML1, OLFML2A, OLFML2B, OLFML3, OLR1, OMD, OPTN, OSBPL5, OSBPL6, OSBPL8, OSCAR, OSM, OSR1, OSR2, OSTM1, OXTR, P2RX7, P2RY13, P4HA1, PABPC5, PACS1, PALLD, PALM, PAM, PAPLN, PARVB, PBX1, PBX3, PBXIP1, PCBP3, PCDH12, PCDH17, PCDH18, PCDH19, PCDH9, PCDHB12, PCDHB13, PCDHB14, PCDHB2, PCDHB4, PCDHB5, PCDHGA9, PCMTD1, PCOLCE, PCOLCE2, PCYOX1, PDE10A, PDE1A, PDE2A, PDE3A, PDE4A, PDE4B, PDE4DIP, PDE5A, PDE7B, PDE8B, PDE9A, PDGFB, PDGFC, PDGFD, PDGFRB, PDGFRL, PDK4, PDLIM2, PDLIM3, PDLIM5, PDLIM7, PDPN, PDZD2, PDZRN4, PEA15, PEAR1, PECAM1, PELO, PENK, PFKM, PFN2, PGF, PGS1, PHACTR1, PHC1, PHF1, PHF21A, PHLDA1, PHLDA3, PHYHIP, PI4K2A, PID1, PIK3CA, PIK3CG, PIK3R1, PILRA, PIM1, PIP5K1C, PITPNB, PITPNC1, PITX2, PJA2, PKIA, PKIG, PKNOX2, PLA2G2A, PLAA, PLAC9, PLAGL1, PLAT, PLAU, PLCD4, PLCG1, PLD3, PLEK, PLEKHA4, PLEKHA5, PLEKHF1, PLEKHG1, PLEKHH2, PLEKHO1, PLEKHO2, PLN, PLOD2, PLP1, PLS3, PLSCR3, PLSCR4, PLTP, PLVAP, PLXDC2, PLXNC1, PNCK, PNMA1, PNMA6A, PNRC1, PODN, PODXL, POLI, POLR2J, POPDC1, POPDC2, POU6F1, PPIC, PPM1M, PPP1R12C, PPP1R14A, PPP1R15A, PPP1R16B, PPP1R1A, PPP1R3C, PPP1R9B, PPP2R3A, PPP3CB, PPP3CC, PRAF2, PRAM1, PRELP, PREX1, PRICKLE1, PRICKLE2, PRIMA1, PRKAB2, PRKAR2B, PRKCH, PRKD1, PRND, PRNP, PROS1, PROX1, PRPH, PRR16, PRRG3, PRRT2, PRRX1, PRRX2, PSAP, PSD, PSD3, PTAFR, PTBP2, PTCHD1, PTGDR, PTGER1, PTGER3, PTGFRN, PTGIS, PTGS1, PTGS2, PTHLH, PTP4A3, PTPDC1, PTPN12, PTPN13, PTPN14, PTPN18, PTPRE, PTPRM, PTX3, PURA, PXDN, PYGL, PYGM, PYGO1, QKI, RAB23, RAB2B, RAB31, RAB32, RAB9B, RABGAP1, RAF1, RAI14, RAMP1, RAMP2, RAMP3, RAPGEF3, RARB, RARRES1, RARRES2, RASA3, RASD2, RASGRF2, RASGRP2, RASGRP3, RASIP1, RASL12, RASSF2, RASSF4, RBM25, RBM43, RBMS1, RBMS2, RBP1, RBP4, RBP7, RBPJ, RBPMS, RBPMS2, RCAN1, RCAN2, RCN3, RCSD1, RCVRN, RECK, RECQL, REEP1, REEP2, REEP3, RELN, REM1, RENBP, RERG, REV3L, REXO2, RGL1, RGMA, RGMB, RGS1, RGS16, RGS17, RGS18, RGS2, RGS4, RGS5, RHOB, RHOJ, RIMS3, RIN2, RNASE6, RNASEH1, RND2, RND3, RNF146, RNF150, RNF180, RNF217, RNF38, RNF41, ROBO1, ROBO3, ROR2, RORA, RPS6KA2, RRAD, RRAGB, RRAGD, RRAS, RSPO1, RSPO3, RTN1, RTN4, RUFY3, RUNDC3B, RUSC2, RYR3, S100A4, S100A8, S100PBP, SACK1D, SALL2, SAMD11, SAMD14, SAMD4A, SAMD8, SAMSN1, SASH1, SATB1, SBF2, SCARA3, SCARB2, SCARF2, SCG2, SCG5, SCMH1, SCN7A, SCRG1, SCRN1, SCUBE2, SDC2, SDK1, SEC23A, SEC31A, SEC62, SELP, SEMA3A, SEMA3G, SENP7, SERINC1, SERINC3, SERPINE1, SERPINE2, SERPINF1, SERPING1, SERPINH1, SERTAD2, SERTAD4, SESTD1, SETBP1, SETD7, SFRP1, SFRP2, SFXN3, SGCA, SGCD, SGCE, SGIP1, SGMS2, SGTB, SH2D3C, SH3BGR, SH3BP5, SH3D19, SH3GLB1, SH3PXD2A, SHANK3, SHC1, SHE, SHF, SHISA2, SHISA3, SHISA4, SIGLEC1, SIN3B, SIX2, SIX4, SKI, SLC15A3, SLC16A2, SLC16A4, SLC16A7, SLC20A2, SLC22A17, SLC24A3, SLC25A12, SLC25A27, SLC25A45, SLC26A2, SLC29A1, SLC2A11, SLC2A3, SLC30A1, SLC35B4, SLC36A4, SLC38A1, SLC38A2, SLC46A2, SLC6A1, SLC6A6, SLC7A2, SLC8A1, SLC8A3, SLC9A9, SLCO2B1, SLFN12, SLFN5, SLIT2, SLIT3, SLITRK5, SMAD7, SMAD9, SMARCA2, SMARCD3, SMG6, SMOC2, SMPX, SMYD1, SNAI2, SNAPC1, SNCA, SNCAIP, SNRPN, SNX19, SNX21, SNX9, SOBP, SOCS2, SOCS3, SOCS5, SOD3, SORBS3, SORCS2, SOX10, SOX11, SOX13, SOX15, SOX17, SOX18, SPARC, SPARCL1, SPECC1L, SPEN, SPHK1, SPIN1, SPIRE1, SPOCK1, SPON1, SPOP, SPRED1, SPRY1, SPSB1, SPTAN1, SPTBN1, SRGAP2, SRGN, SRPX, SRPX2, SSBP2, ST3GAL1, ST3GAL2, ST3GAL4, ST3GAL6, ST6GALNAC6, STARD13, STARD8, STAT2, STAT3, STAT5B, STC1, STC2, STEAP2, STEAP4, STK10, STK38L, STMN2, STOM, STX11, STX2, STXBP1, SULF1, SULF2, SULT1C4, SUPT6H, SUSD2, SV2A, SVEP1, SVIL, SWAP70, SYDE1, SYNE1, SYNPO, SYNPO2, SYT1, SYT11, TACC1, TACR2, TAGLN, TANC1, TBC1D19, TBC1D2B, TBC1D9, TBCEL, TCEA2, TCEAL1, TCEAL2, TCEAL3, TCEAL4, TCEAL7, TCEAL8, TCF15, TCF21, TCF4, TCF7L1, TCP11L1, TEAD1, TEAD2, TEAD3, TEF, TEK, TFE3, TFPI, TGFB1I1, TGFBI, TGFBR1, TGFBR2, TGFBR3, TGM2, THBD, THBS1, THBS2, THBS3, THBS4, THY1, TIAM1, TICAM2, TIGD7, TIMP1, TIMP2, TIMP3, TJP1, TLE4, TLN1, TLR1, TLR2, TLR4, TMEM100, TMEM109, TMEM119, TMEM120B, TMEM140, TMEM200A, TMEM200B, TMEM43, TMEM47, TMEM61, TMEM71, TMEM88, TMEM91, TMOD1, TMOD2, TMTC1, TNC, TNFRSF1A, TNFRSF1B, TNFSF11, TNFSF13B, TNFSF14, TNFSF4, TNK2, TNN, TNPO2, TNRC6B, TNS1, TOR1AIP1, TP53INP2, TPM2, TPO, TPP1, TPRG1, TPSAB1, TRAF3IP3, TRAK2, TRAM1L1, TRAM2, TREM1, TREM2, TRIM22, TRIM23, TRIM6, TRIM8, TRIM9, TRIO, TRPC1, TRPC4, TRPC6, TRPS1, TRPV2, TSC22D3, TSC22D4, TSHZ1, TSHZ2, TSHZ3, TSLP, TSPAN11, TSPAN18, TSPAN4, TSPAN9, TSPYL2, TSPYL4, TTC23, TTC3, TTC5, TTLL1, TTLL7, TTYH2, TUBA1A, TUBB2B, TUBB6, TUBG2, TULP3, TUSC1, TUSC3, TWIST1, TWSG1, TXLNB, TXNIP, TYROBP, U2AF1L4, UBASH3A, UBE2E2, UBE2Q2, UGCG, UGP2, ULK1, ULK2, UNC5B, UNKL, USP11, USP51, USPL1, UTRN, VAMP5, VASH1, VASN, VAT1, VCAM1, VCAN, VCL, VEGFB, VEGFC, VIM, VIP, VIPR2, VKORC1, VLDLR, VMO1, VPS13B, VSIG4, VWF, WAS, WASF1, WASF2, WASF3, WDFY3, WDR91, WFDC1, WFS1, WIPF1, WNT2B, WSB1, WTAP, WTIP, WWC3, WWTR1, YPEL1, YPEL2, YPEL3, YPEL4, YPEL5, ZBTB10, ZBTB16, ZBTB20, ZBTB4, ZBTB40, ZBTB46, ZBTB47, ZCCHC14, ZCWPW1, ZCWPW2, ZDHHC14, ZDHHC17, ZDHHC8, ZEB2, ZFHX3, ZFP2, ZFP30, ZFP36, ZFP36L1, ZFP37, ZFPM2, ZFYVE16, ZIK1, ZMAT1, ZMIZ1, ZNF177, ZNF224, ZNF225, ZNF25, ZNF256, ZNF302, ZNF331, ZNF333, ZNF358, ZNF382, ZNF385D, ZNF404, ZNF423, ZNF426, ZNF436, ZNF438, ZNF462, ZNF471, ZNF503, ZNF512B, ZNF517, ZNF519, ZNF521, ZNF529, ZNF532, ZNF540, ZNF546, ZNF559, ZNF580, ZNF609, ZNF611, ZNF616, ZNF641, ZNF649, ZNF655, ZNF662, ZNF671, ZNF677, ZNF83, ZNF831, ZRANB1, ZSCAN18, ZYG11B, ZYX

Column: 18_2024_5484_MOESM3_ESM.xlsx-GSE84437-Unnamed_0; 18_2024_5484_MOESM3_ESM.xlsx-GSE84437-Gene
Genes (883): A2M, A4GALT, ABCA1, ABCA6, ABCA8, ABI3BP, ABLIM2, ABLIM3, ACTA2, ACTC1, ACTG2, ACTN1, ACVRL1, ADAM23, ADAMTS1, ADAMTS8, ADAMTSL2, ADAMTSL4, ADCY4, ADCY9, ADH1B, ADRB2, AEBP1, AFAP1L1, AFAP1L2, AGPAT4, AGT, AGTR1, AHNAK, AKAP12, AKR1B1, ALDH1A3, ALOX5AP, ALPK2, AMPH, ANGPTL2, ANKDD1A, ANKRD50, ANTXR1, ANTXR2, ANXA1, ANXA5, ANXA6, AP1S2, APCDD1, APCDD1L, APOD, APOE, APOLD1, AQP1, ARHGAP1, ARHGAP10, ARHGEF1, ARHGEF10, ARHGEF17, ARK2C, ARMCX2, ARNT2, ATP1A2, ATP8B2, AXL, BASP1, BCL6, BEX1, BEX2, BEX4, BGN, BMPR2, BNC2, BOC, C12orf57, C1QTNF3, C1QTNF5, C1QTNF7, C1S, C1orf162, C1orf198, C1orf54, C7, CACNA1C, CACNA1H, CACNB3, CADM1, CALB2, CALCRL, CALD1, CALU, CAMK2N1, CAP2, CASQ2, CAV1, CAV2, CBX6, CBX7, CC2D2A, CCDC102A, CCDC136, CCDC3, CCDC80, CCL19, CCL2, CCL21, CD14, CD151, CD248, CD37, CD59, CD93, CD99L2, CDH11, CDH13, CDH5, CDKN1C, CDO1, CEACAM6, CEBPD, CERCAM, CFD, CFH, CGNL1, CH25H, CHN1, CHPF, CHRDL2, CHST1, CHST10, CHST3, CHST7, CHSY3, CILP, CITED4, CLCF1, CLDN1, CLDN5, CLEC11A, CLEC14A, CLEC3B, CLIC3, CLIP3, CLIP4, CNN1, CNN3, CNOT12, CNTNAP1, COL10A1, COL12A1, COL15A1, COL16A1, COL1A1, COL1A2, COL3A1, COL4A1, COL4A2, COL5A1, COL5A2, COL6A1, COL6A3, COL7A1, COL8A1, COMP, COPZ2, COX7A1, COXFA4L2, CPA3, CPE, CPNE8, CPT1C, CPXM1, CPXM2, CPZ, CRABP2, CRIM1, CRIP1, CRIP2, CRISPLD2, CRTAP, CRYAB, CSDC2, CSGALNACT1, CSPG4, CSRP1, CSRP2, CST1, CST2, CST3, CTHRC1, CTSB, CTSF, CTSG, CTSK, CUEDC1, CXCL12, CXXC5, CYB5R3, CYBRD1, CYGB, CYP1B1, CYYR1, DAAM2, DAB2, DACT1, DACT3, DAPK3, DCBLD2, DCLK2, DCN, DDIT4, DEFB1, DENND2A, DES, DIO2, DIP2C, DIXDC1, DLG2, DLG4, DLL1, DMPK, DNAJB5, DNM1, DPYSL2, DPYSL3, DPYSL4, DSE, DSG3, DSTN, DTX3, DUSP1, DUSP3, DYNC1I1, DYSF, EBF1, EBF3, ECM1, ECM2, EDN1, EDNRA, EFEMP2, EFHD1, EFS, EGFL7, EGFLAM, EGR1, EHBP1, EHD2, ELOVL4, EMCN, EMILIN1, EML1, EMP1, EMP3, ENG, ENO2, ENTPD1, EPAS1, EPB41L3, EPDR1, EPHA3, EPHB6, EPHX1, ESAM, ETS1, EVL, F13A1, F2R, F3, FABP4, FADS1, FAM107A, FAM110B, FAM124B, FAM43B, FAP, FARP1, FBLN1, FBLN5, FBN1, FBXL2, FBXO32, FCN1, FERMT2, FES, FEZ1, FGD1, FGD5, FHL1, FHL2, FHL3, FHOD3, FILIP1, FILIP1L, FJX1, FKBP14, FLNA, FLNC, FLOT1, FLRT2, FMO1, FMO2, FMOD, FNBP1, FNDC1, FNDC4, FNDC5, FOXF1, FOXF2, FOXO1, FOXS1, FPR1, FRMD4A, FRMD6, FRZB, FSCN1, FSTL1, FSTL3, FXYD5, FXYD6, FZD2, FZD4, FZD7, FZD8, GABARAPL1, GAS1, GEM, GFOD1, GFPT2, GGT5, GHR, GIMAP7, GJA1, GJA4, GJC2, GLI2, GLI3, GLIPR1, GLT8D2, GNAI2, GNAO1, GNB4, GNG11, GPBAR1, GPC1, GPNMB, GPR4, GPR68, GPX3, GPX7, GREM1, GRN, GRP, GSPT2, GSTM3, GSTM5, GYPC, HCFC1R1, HES4, HEY1, HEY2, HEYL, HIC1, HIP1, HOMER3, HOXA4, HOXA5, HOXB2, HOXB5, HS1BP3, HS3ST3A1, HSD17B14, HSD17B6, HSPA12B, HSPA1A, HSPA2, HSPB1, HSPB2, HSPB6, HSPB7, HSPB8, HTR2B, HTRA1, ICAM2, ID3, IER5L, IFI16, IGFBP3, IGFBP4, IGFBP5, IGFBP6, IGFBP7, IL1R1, IL6, INHBB, INMT, IRS1, ISLR2, ITGA1, ITGA11, ITGA5, ITGAV, ITGB1, ITGB5, ITGBL1, ITPKB, ITPR1, JAM2, JAM3, JAZF1, JUNB, KANK2, KCNA5, KCNJ8, KCNMB1, KCNMB4, KCNS3, KCTD10, KCTD12, KCTD13, KCTD15, KHDRBS3, KIF1A, KIT, KLF2, KLF9, KLHL3, KLHL5, KLK10, KLK11, KLK7, KRT7, KRT80, LAMA2, LAMA4, LAMA5, LAMB1, LAMB2, LAMC1, LARP6, LATS2, LAYN, LBH, LDB2, LDOC1, LEF1, LEPROT, LGALS1, LGI2, LHFPL2, LIMS2, LITAF, LIX1L, LMCD1, LMOD1, LOX, LOXL4, LPP, LRCH2, LRRC17, LRRC32, LRRC8A, LRRFIP1, LTBP4, LTC4S, LUM, LXN, LY86, LY96, LYL1, LZTS1, MAFB, MAMDC2, MAN1C1, MAOB, MAP1A, MAPK10, MATN3, MEF2C, MEOX1, MEOX2, MEX3B, MFAP4, MFAP5, MFGE8, MFNG, MGLL, MGP, MKX, MLLT11, MMP11, MMP2, MMP7, MMRN1, MN1, MOXD1, MPDZ, MRAS, MRC2, MRGPRF, MS4A2, MS4A6A, MS4A7, MSC, MSLN, MSN, MSRB3, MTUS1, MUC20, MXRA5, MXRA7, MXRA8, MYH10, MYH11, MYL9, MYOM1, MYOZ3, NAALADL1, NAP1L5, NAV1, NBEA, NBL1, NCALD, NCOR2, NDN, NES, NEXN, NFIX, NID1, NKD2, NLGN2, NNAT, NNMT, NOS3, NOTCH3, NOTCH4, NOX4, NPTX2, NR1H2, NR2F1, NRP1, NRXN2, NT5E, NTSR1, NUAK1, NUPR1, NXN, OAF, OLFM1, OLFML1, OLFML2A, OLFML2B, OLFML3, OLR1, OMD, OSBPL5, OSMR, OSR1, PACS1, PALLD, PALM, PAM, PAPLN, PAPPA, PBX3, PCDH17, PCDH18, PCDH7, PCDHB4, PCGF2, PCOLCE, PDE1A, PDE7B, PDE8B, PDGFC, PDGFRA, PDGFRB, PDGFRL, PDK4, PDLIM3, PDLIM7, PDPN, PDZD4, PDZRN4, PEA15, PECAM1, PENK, PGF, PGM5, PHLDA1, PHLDA3, PHLDB1, PHLDB2, PI15, PI16, PID1, PIK3IP1, PINK1, PIP5K1C, PLA2G4C, PLAC9, PLAT, PLAU, PLEKHA4, PLEKHG3, PLEKHO1, PLEKHO2, PLOD2, PLS3, PLSCR3, PLSCR4, PLVAP, PLXDC2, PNCK, PODN, POPDC2, POSTN, PPFIBP1, PPIC, PPL, PPP1R14A, PPP1R3C, PRDM8, PRICKLE1, PRICKLE2, PRKD1, PRND, PRNP, PROS1, PRPH, PRRX1, PRRX2, PRSS23, PTCHD1, PTGDS, PTGER1, PTGES, PTGIS, PTGS2, PTK7, PTMS, PTP4A3, PTPRB, PTPRM, PXDN, PYGB, PYGL, RAB11FIP5, RAB23, RAB31, RAB32, RAB3IL1, RAB7B, RABAC1, RAI14, RAMP1, RAMP2, RAMP3, RARA, RARRES2, RASD1, RASD2, RASGRP2, RASIP1, RASL12, RASSF2, RBP1, RBP7, RBPMS2, RCAN2, RCN3, RECK, REEP1, REEP2, RERG, RFTN1, RFTN2, RGL1, RGMA, RGS11, RGS4, RGS5, RHBDF1, RHOB, RHOD, RHOJ, RHOQ, RILPL1, RNF150, RNF24, RNF39, ROR2, RPS6KA2, RRAD, RRAS, RSPO3, RYR3, S100A4, SACK1D, SALL2, SCARA5, SCARF2, SCG2, SCG5, SCRG1, SCRN1, SDC2, SELP, SEMA3A, SERPINE1, SERPINE2, SERPINF1, SERPING1, SERPINH1, SERTAD4, SETBP1, SFRP1, SFRP2, SGCA, SGCE, SGIP1, SH3PXD2A, SH3PXD2B, SHANK3, SHISA2, SHISA3, SIPA1L2, SIX2, SLC12A4, SLC16A4, SLC22A17, SLC24A3, SLC27A1, SLC2A3, SLC38A1, SLCO2A1, SLCO3A1, SLIT2, SLIT3, SMO, SMOC2, SMTN, SMYD1, SNAI2, SNAP25, SNCA, SNCAIP, SNCG, SNRPN, SOBP, SOCS3, SOD3, SOX15, SOX17, SOX18, SOX8, SPARC, SPARCL1, SPIRE1, SPOCK1, SPOCK2, SPON1, SPP1, SPRY1, SPSB1, SRPX, SRPX2, SSBP2, SSPN, ST3GAL1, ST3GAL3, ST3GAL4, ST6GALNAC5, ST6GALNAC6, STAB1, STC1, STC2, STIM1, STMN2, STOM, SULF1, SULF2, SUSD2, SVEP1, SYDE1, SYT11, SYT17, TACR2, TBC1D2B, TBX2, TCEA2, TCEAL2, TCEAL3, TCEAL4, TCEAL7, TCF4, TCTN1, TEAD2, TEK, TFPI, TGFB1I1, TGFB3, TGFBI, TGFBR2, TGFBR3, THBS1, THBS2, THBS3, THBS4, THY1, TIE1, TIMP1, TIMP3, TINAGL1, TIPE3, TM4SF1, TMEM100, TMEM119, TMEM158, TMEM43, TMEM47, TMEM88, TMOD1, TNC, TNFRSF11B, TNFRSF12A, TNS1, TP53I11, TPM2, TPSAB1, TRAM2, TRIM29, TRIM47, TRIP10, TRPC1, TSC22D1, TSHZ2, TSHZ3, TSPAN18, TSPAN4, TSPAN9, TSPYL2, TUBB3, TUBB6, TXNIP, TYROBP, UBE2E2, UBTD1, UCHL1, UST, VAMP5, VANGL2, VASH1, VASN, VAT1, VCAN, VEGFC, VIM, VIP, VIPR2, VWA1, VWF, WASF2, WASF3, WFDC1, WNT5A, WTIP, WWC3, YPEL3, YPEL5, ZBTB20, ZBTB46, ZBTB47, ZEB2, ZFHX3, ZFPM2, ZMAT3, ZMIZ1, ZNF135, ZNF25, ZNF268, ZNF365, ZNF385D, ZNF521, ZNF532, ZSCAN18, ZYX
